Paper: PMC7684158
Source: Rummagene, which extracts columns of genes from supplementary tables. Genes are given as human symbols even where the study used another organism, and not in the table's order.

Column: 5816763.f4.docx-0-Gene
Caption: Supplementary Table 4: genes related with memory-activated CD4 T cells  Click here for additional data file
Genes (12): AIM2, CALHM6, CD2, CRTAM, CXCL10, CXCL9, GBP5, ICOS, IL2RA, SH2D1A, THEMIS, TIGIT

Column: 5816763.f4.docx-0-Gene_1
Caption: Supplementary Table 4: genes related with memory-activated CD4 T cells  Click here for additional data file
Genes (12): ABCD2, ADAMDEC1, CD226, CD3G, CLEC4D, CTLA4, CXCL11, IL12RB1, PDCD1LG2, PYHIN1, SIGLEC10, SLAMF7

Column: 5816763.f4.docx-0-Gene_2
Caption: Supplementary Table 4: genes related with memory-activated CD4 T cells  Click here for additional data file
Genes (11): AOAH, CCL8, CCR5, EOMES, GPR174, ITK, LILRB2, NCOR2, TNFRSF9, TNFSF13B, TRAT1

Column: 5816763.f3.docx-0-Gene
Caption: Supplementary Table 3: genes related with CD8 T cells  Click here for additional data file
Genes (18): CCR5, CD2, CD3G, CRTAM, CXCL9, EOMES, GBP5, GZMK, NCOR2, PYHIN1, SAMD3, SH2D1A, SIT1, SLAMF6, THEMIS, TIGIT, TRAT1, ZNF80
